Paper: PMC12752642 (part 2 of 3)
Gene lists read by software from the paper's tables and supplementary files (Rummagene). Names were converted to human gene symbols, whatever the organism studied; row order is not kept.

Column: ADVS-12-e14661-s002.xlsx-Table_S6-Table_S8_DEGs_between_two_pseudotime_trajectory_module; ADVS-12-e14661-s002.xlsx-Table_S6-Unnamed_5
Genes (2000): A1CF, AADAC, ABCA6, ABCA8, ABCA9, ABCB1, ABCC9, ABI3BP, ABL2, ABRA, ABRAXAS2, ACAA2, ACAN, ACE2, ACKR3, ACOT7, ACP5, ACSM2B, ACTA1, ACTA2, ACTC1, ACTG2, ACTL8, ACTRT3, ACVRL1, ACY3, ADAM12, ADAM19, ADAMDEC1, ADAMTS1, ADAMTS13, ADAMTS2, ADAMTS4, ADAMTS5, ADAMTS6, ADAMTS9, ADAMTSL1, ADAMTSL2, ADAMTSL3, ADGRF5, ADH1A, ADH1B, ADH1C, ADH4, ADIPOR1, ADIRF, ADISSP, ADM, ADRA2A, ADRA2B, ADRB1, AEBP1, AFDN, AFM, AGPAT2, AGR2, AGT, AGTR1, AGXT, AHNAK2, AHSG, AIF1, AJUBA, AK4, AKAP12, AKR1B10, AKR1C1, AKR1C2, AKR1C3, AKR1C4, ALB, ALDH1A1, ALDH1A3, ALDH1L1, ALDH3A1, ALDOB, ALDOC, ALG9, ALKAL1, ALKAL2, ALOX5AP, ALPL, AMBP, ANG, ANGPT2, ANGPTL1, ANGPTL2, ANGPTL3, ANGPTL4, ANGPTL6, ANGPTL8, ANK3, ANKH, ANKRD1, ANKRD28, ANKRD37, ANLN, ANXA1, ANXA2, AOPEP, APCS, APLNR, APOA1, APOA2, APOA5, APOB, APOC1, APOC2, APOC3, APOD, APOE, APOF, APOH, APOL1, APOLD1, APOM, AQP9, ARC, AREG, ARG1, ARG2, ARHGAP20, ARHGAP26, ARHGAP28, ARHGDIB, ARID5A, ARL4C, ARL4D, ARPC1B, ARRDC3, ART4, ARTN, ASCL2, ASGR1, ASGR2, ASPH, ASPM, ASPN, ATAD2, ATF3, ATF5, ATF7IP2, ATP1A2, ATP1B1, ATP1B3, ATP5F1A, ATP5F1B, ATP5F1C, ATP5F1D, ATP5F1E, ATP5IF1, ATP5MC1, ATP5MC2, ATP5MC3, ATP5ME, ATP5MF, ATP5MG, ATP5MJ, ATP5MK, ATP5PB, ATP5PD, ATP5PF, ATP5PO, ATP6V0C, AURKB, AVPR1A, AZGP1, B3GALNT2, B3GALT2, B4GALT1, BAAT, BACE2, BAG3, BAMBI, BASP1, BATF, BCAM, BCAT1, BCHE, BCL2A1, BCL2L11, BDKRB1, BEX1, BEX2, BEX3, BGN, BHLHE41, BHMT, BHMT2, BICC1, BICDL2, BID, BIK, BIN2, BIRC3, BIRC5, BLK, BMP2, BMP5, BMP8B, BMPER, BNC2, BNIP3, BOC, BRCA2, BRI3, BST1, BTC, BTG1, BTG2, BTNL9, C11orf96, C12orf75, C14orf180, C16orf54, C19orf33, C1QA, C1QB, C1QC, C1QTNF3, C1QTNF6, C1R, C1S, C1orf115, C1orf56, C21orf58, C2CD4B, C3, C4BPA, C4BPB, C5AR1, C5orf46, C7, C8G, C8orf89, CA12, CA2, CA4, CA9, CACNA1A, CACYBP, CADM1, CADM3, CALCRL, CALHM6, CALU, CALY, CAMK2N1, CAMK4, CAPN6, CARD16, CARMIL1, CARMIL2, CASQ2, CAVIN1, CAVIN2, CAVIN3, CAVIN4, CBLN1, CCBE1, CCDC146, CCDC3, CCDC34, CCDC68, CCDC71L, CCDC74A, CCDC80, CCDC85B, CCL11, CCL13, CCL14, CCL15, CCL19, CCL2, CCL20, CCL21, CCL26, CCL28, CCL3, CCL3L1, CCL3L3, CCL4, CCL4L2, CCL5, CCL8, CCN1, CCN2, CCN4, CCN5, CCNA2, CCNB1, CCNB2, CCND1, CCR10, CCR6, CCR7, CD14, CD163, CD2, CD200, CD226, CD24, CD247, CD248, CD302, CD34, CD36, CD37, CD3D, CD48, CD52, CD53, CD55, CD5L, CD68, CD69, CD7, CD70, CD74, CD81, CD82, CD83, CD8A, CDC14B, CDC20, CDC42EP3, CDC42EP5, CDC45, CDCA3, CDH11, CDH13, CDH19, CDH2, CDHR5, CDK1, CDK2AP1, CDKN1A, CDKN2A, CDKN2B, CDKN2C, CDKN2D, CDKN3, CDT1, CEBPB, CEBPD, CEBPG, CEMIP, CEMIP2, CEND1, CENPA, CENPF, CENPK, CENPM, CENPN, CENPW, CENPX, CEP55, CERCAM, CERS2, CES1, CES2, CES4A, CETP, CFB, CFD, CFH, CFHR1, CFI, CFP, CGREF1, CH25H, CHCHD10, CHI3L1, CHIC2, CHN1, CHORDC1, CHPF, CHRDL1, CHST1, CHST2, CHST7, CILP, CILP2, CISD3, CITED2, CITED4, CKAP2, CKAP4, CKB, CKS1B, CKS2, CLDN1, CLDN11, CLDN14, CLDN3, CLDN4, CLDN5, CLDN6, CLEC11A, CLEC14A, CLEC1B, CLEC2B, CLEC3B, CLEC4E, CLEC4G, CLEC4M, CLGN, CLIC3, CLMP, CLRN3, CLU, CMBL, CMTM8, CNKSR3, CNN1, CNTFR, COL10A1, COL11A1, COL12A1, COL14A1, COL15A1, COL16A1, COL18A1, COL1A1, COL1A2, COL25A1, COL3A1, COL4A1, COL4A2, COL4A3, COL4A4, COL5A1, COL5A2, COL5A3, COL6A1, COL6A2, COL6A3, COL6A6, COL8A1, COL8A2, COL9A1, COLEC10, COLEC11, COMP, COPS9, COPZ2, CORIN, CORO1A, COTL1, COX4I2, COX7B2, COXFA4L2, COXFA4L3, CP, CPA4, CPB2, CPE, CPM, CPXM1, CPXM2, CRABP1, CRABP2, CREB3L1, CREB5, CREM, CRHBP, CRIP1, CRLF1, CRP, CRYAB, CRYBG1, CSAG1, CSDC2, CSRNP1, CSRP2, CST1, CST2, CST3, CST4, CST7, CSTA, CSTB, CTAG2, CTH, CTHRC1, CTLA4, CTSB, CTSC, CTSD, CTSH, CTSK, CTSS, CTSZ, CTXN1, CX3CL1, CXADR, CXCL1, CXCL10, CXCL11, CXCL12, CXCL14, CXCL2, CXCL3, CXCL6, CXCL8, CXCL9, CXCR4, CYB5A, CYB5D2, CYBA, CYBC1, CYC1, CYFIP2, CYGB, CYP17A1, CYP1B1, CYP2A7, CYP2B6, CYP2C8, CYP2C9, CYP2D6, CYP2E1, CYP2J2, CYP3A4, CYP3A5, CYP4A11, CYP4F3, CYSLTR2, CYTIP, CYTL1, DAAM1, DAB2, DACH1, DAP, DBH, DBNDD2, DCAF4L2, DCBLD2, DCN, DCXR, DDIT3, DDIT4, DDIT4L, DEDD2, DEFB1, DEPDC1, DEPP1, DEPTOR, DES, DHCR24, DHRS3, DIO1, DIO2, DIO3, DIRAS3, DKK1, DKK2, DKK3, DLGAP5, DLX5, DMAC1, DMKN, DNAH14, DNAJA1, DNAJA4, DNAJB1, DNAJB4, DNAJC18, DNAJC27, DNASE1L3, DOK2, DOK5, DONSON, DPEP1, DPT, DPYSL3, DRAM1, DRC12, DUOXA1, DUSP1, DUSP10, DUSP2, DUSP23, DUSP26, DUSP5, DUSP6, EBF2, ECM1, ECPAS, ECRG4, EDIL3, EDNRB, EEF1G, EFCC1, EFEMP1, EFEMP2, EFNA1, EGFL6, EGFL7, EGFLAM, EGLN1, EGLN3, EGR1, EGR2, EGR3, EGR4, EIF2B5, EIF4A3, EIF4EBP1, EIF5A, EIF5AL1, ELAVL3, ELF3, ELL2, ELN, ELOB, ELOC, EMILIN1, EMP1, EMP3, ENAH, ENC1, ENG, ENO1, ENPP1, EPCAM, EPHB2, EPHB6, EPHX1, EPS8L1, EPSTI1, ERBB3, ERBB4, ERBIN, EREG, ERFE, ERO1A, ERRFI1, ESCO2, ETFBKMT, ETS2, EVA1A, EVA1B, EVI2A, EVI2B, EXO1, F12, F2, F2R, F2RL2, F3, F5, F9, FABP1, FABP4, FABP5, FADS3, FADS6, FAM107B, FAM111B, FAM133A, FAM153A, FAM162A, FAM162B, FAM167B, FAM180A, FAM241A, FAM43A, FAP, FAT1, FBH1, FBLN1, FBLN2, FBLN5, FBN1, FBN2, FBXO32, FCER1G, FCGR1A, FCGR2B, FCGR3A, FCN2, FCN3, FDX1, FGA, FGB, FGD2, FGF19, FGF7, FGFR2, FGG, FGGY, FGL1, FGL2, FHL1, FHL2, FHL5, FIBIN, FJX1, FKBP10, FKBP11, FKBP4, FKBP5, FLNA, FLNB, FLRT2, FLRT3, FLT1, FMC1, FMO1, FMO2, FMO3, FMO5, FMOD, FN1, FNDC1, FOLH1, FOLR2, FOS, FOSB, FOSL1, FOXC1, FOXS1, FRMD3, FSCN1, FST, FSTL1, FSTL3, FTCD, FTH1, FTL, FXYD5, FXYD6, FYB1, FYN, FZD10, FZD5, G0S2, GABARAP, GABBR2, GADD45A, GADD45B, GADD45G, GAGE1, GAGE2A, GAL, GALK1, GALNT14, GAMT, GAP43, GAPDH, GAS1, GAS6, GASK1B, GATA2, GATM, GBP1, GBP2, GC, GCHFR, GCLM, GDF15, GDF2, GEM, GFPT2, GFRA1, GGH, GGT5, GIMAP7, GINS2, GJA1, GJA4, GJB1, GK, GLA, GLB1, GLUL, GMFG, GMNN, GNLY, GNMT, GP2, GPAT2, GPBAR1, GPC1, GPC3, GPIHBP1, GPM6A, GPM6B, GPNMB, GPR171, GPR183, GPR20, GPR34, GPR4, GPR65, GPRC5A, GPX2, GPX3, GPX8, GREM1, GRIA3, GRIK1, GRINA, GRK3, GSN, GSTA1, GSTA2, GTF2B, GTSE1, GTSF1, GUCY1A1, GUCY1A2, GUCY1B1, GUK1, GYPC, GZMA, GZMB, GZMH, GZMK, H1-10, H1-2, H1-5, H2BC5, H4C3, HACD1, HAL, HAND2, HAPLN2, HAS1, HAS2, HBA2, HBB, HBEGF, HCST, HDGFL3, HEBP2, HERPUD1, HES1, HES4, HES5, HEXB, HEY1, HGF, HHEX, HHIP, HIC1, HIF3A, HIGD1B, HIKESHI, HILPDA, HK2, HLA-DMA, HLA-DMB, HLA-DPA1, HLA-DPB1, HLA-DQA1, HLA-DQA2, HLA-DQB1, HLA-DRA, HLA-DRB1, HLA-DRB5, HMCN1, HMGA1, HMGA2, HMGB2, HMGB3, HMGCS2, HMGN1, HMMR, HMOX1, HNF4A, HOPX, HOXB5, HP, HPD, HPF1, HPGD, HPN, HPX, HRG, HRH2, HS3ST3B1, HSBP1L1, HSD11B1, HSD17B2, HSD17B6, HSP90AA1, HSPA1A, HSPA1B, HSPA4L, HSPA5, HSPA6, HSPA8, HSPB1, HSPB6, HSPB7, HSPB8, HSPD1, HSPE1, HSPG2, HSPH1, HTATIP2, HTR2B, HTRA1, HTRA3, HYAL2, IBSP, ICAM1, ICAM4, ID1, ID2, ID3, ID4, IDH2, IDO1, IER2, IER3, IER5, IER5L, IFI27, IFI44, IFI44L, IFI6, IFIT1, IFIT2, IFIT3, IFITM1, IFITM10, IFNG, IGF1, IGF2, IGF2BP1, IGF2BP2, IGFBP1, IGFBP2, IGFBP3, IGFBP5, IGFBP6, IGFBP7, IGFL2, IGSF10, IKBIP, IL13RA2, IL17B, IL18, IL1B, IL1R1, IL1R2, IL24, IL2RG, IL32, IL33, IL33R, IL34, IL6, IL7R, IMPA2, INAFM1, INHBA, INMT, INPP4B, INSIG1, INSR, INTS6, IPCEF1, IQGAP2, IQGAP3, IRF1, IRF8, IRS1, ISG15, ISG20, ISLR, ITGA10, ITGA11, ITGA2, ITGA5, ITGA8, ITGA9, ITGB2, ITGBL1, ITIH1, ITIH2, ITIH3, ITIH5, ITLN1, ITM2A, ITM2C, ITPKC, JADE1, JAG1, JAML, JCAD, JCHAIN, JDP2, JPT1, JPT2, JTB, JUN, JUNB, JUND, KBTBD7, KCNA5, KCNAB1, KCND3, KCNE4, KCNG1, KCNJ8, KCNK17, KCNK6, KCNMA1, KCNMB1, KCTD12, KDELR2, KDELR3, KDM6B, KHK, KIF11, KIF20A, KIFC1, KIRREL1, KLF2, KLF4, KLF6, KLHL3, KLRB1, KLRC1, KLRD1, KLRF1, KNG1, KNL1, KPNA2, KRT10, KRT17, KRT18, KRT19, KRT7, KRT8, LAG3, LAGE3, LAMA2, LAMB1, LAMC3, LAMP5, LAP3, LAPTM4B, LAPTM5, LARP6, LAYN, LBP, LCK, LCN2, LCP1, LDB3, LDHA, LEAP2, LGALS1, LGALS4, LGALS9, LGI2, LGR6, LHFPL6, LHX2, LIF, LIFR, LIPA, LMCD1, LMNB1, LMO7, LNPK, LOC102723407, LOX, LOXL1, LOXL2, LOXL4, LPAR1, LPAR4, LPL, LRAT, LRG1, LRIF1, LRP1, LRRC10B, LRRC15, LRRC17, LRRC4, LRRC61, LRRN3, LSAMP, LSP1, LST1, LTB, LTBP2, LTBP4, LTC4S, LUM, LURAP1L, LUZP2, LXN, LY6E, LY6K, LY9, LY96, LYPD1, LYVE1, LYZ, LZTS1, MAD2L1, MAD2L2, MAFB, MAFF, MAGEA6, MAGEB2, MAGEC2, MALL, MAOB, MAP1LC3A, MAP3K20, MAP3K7CL, MARCHF3, MARCKS, MARCKSL1, MARCO, MASP1, MASP2, MAT1A, MATK, MATN2, MBP, MCHR1, MCOLN3, MCRIP1, MCRIP2, MCUR1, MDK, MDM2, MEDAG, MEGF6, MEOX1, MESD, MEST, MET, METRNL, METTL26, MFAP2, MFAP4, MFAP5, MGAT4C, MGLL, MGP, MGST1, MICAL2, MICOS10, MICOS13, MID1, MID1IP1, MIF, MIGA1, MINDY2, MKI67, MLF1, MME, MMP1, MMP11, MMP14, MMP19, MMP2, MMP23B, MMP24OS, MMP9, MNDA, MOSMO, MOXD1, MPC2, MPEG1, MPST, MRAP2, MRAS, MRC1, MRC2, MRO, MROH8, MRPL18, MRPL23, MRPS24, MRPS6, MRTFB, MS4A1, MS4A4A, MS4A6A, MS4A7, MSMO1, MSR1, MT-ATP8, MT-CO1, MT-ND4L, MT1A, MT1E, MT1F, MT1G, MT1H, MT1M, MT1X, MT2A, MTLN, MUSTN1, MX1, MXD3, MXRA5, MXRA8, MYBL1, MYBL2, MYC, MYDGF, MYH10, MYH11, MYL4, MYL9, MYLK, MYO10, MYO1B, MYOCD, MZB1, NAXE, NBDY, NBL1, NCAM1, NCOA7, NCOR2, NDRG1, NDUFAF8, NEB, NECTIN2, NEDD4L, NEDD9, NEFM, NEK6, NES, NET1, NFATC1, NFATC2, NFE2L3, NFKBIA, NFKBIE, NFKBIZ, NGF, NGFR, NHERF1, NHERF2, NIBAN1, NICOL1, NID1, NID2, NIPSNAP2, NKD2, NKG7, NMB, NME1, NME2, NME4, NMNAT2, NMRK2, NMU, NNMT, NOP53, NOSTRIN, NOX4, NPAS4, NPC2, NPDC1, NPL, NPNT, NPR3, NPW, NPY1R, NQO1, NR1D1, NR1H3, NR1H4, NR1I3, NR2F1, NR4A1, NR4A2, NR4A3, NRARP, NRGN, NRIP2, NRXN2, NRXN3, NSD3, NSG1, NT5E, NTM, NTN4, NTRK2, NTRK3, NTS, NUCB2, NUF2, NUPR1, NUSAP1, OAS1, OASL, OAZ2, OCIAD2, OGA, OGFRL1, OGN, OIT3, OLFM2, OLFML2A, OLFML2B, OLFML3, OLR1, OMD, OMG, OOEP, OPN3, OR51E1, ORC6, ORM1, ORM2, OSGIN1, OSM, OSR2, OXTR, P2RX1, P2RY14, P4HA1, P4HA2, P4HB, PAGE2, PAGE2B, PAGE5, PAH, PALLD, PALM2AKAP2, PAMR1, PAPPA, PAQR9, PARP8, PAXX, PCDH10, PCDH17, PCDH7, PCDH9, PCDHB15, PCK1, PCLAF, PCNX1, PCOLCE, PCOLCE2, PCSK1N, PDCD1LG2, PDE10A, PDE4C, PDE8B, PDGFA, PDGFD, PDGFRA, PDGFRL, PDIA3, PDIA4, PDK4, PDLIM4, PDPN, PDZK1, PDZK1IP1, PECAM1, PEG10, PERP, PFKFB3, PFN1, PGAM2, PGAP1, PGC, PGF, PGK1, PGLS, PGM2L1, PHGDH, PHLDA1, PHLDA2, PHLDA3, PHYH, PHYHIP, PHYHIPL, PI15, PI16, PI3, PIEZO2, PIM1, PIM3, PIMREG, PIP4P2, PITX2, PKIB, PKM, PKMYT1, PLA2G2A, PLA2G5, PLAAT4, PLAC8, PLAT, PLAU, PLAUR, PLCE1, PLCG2, PLCXD2, PLCXD3, PLD5, PLEK, PLEKHO1, PLG, PLIN2, PLK1, PLK2, PLN, PLOD1, PLOD2, PLPBP, PLPP3, PLPP4, PLTP, PLVAP, PLXDC1, PLXDC2, PMAIP1, PMEPA1, PNCK, PNRC1, PODN, PODNL1, PODXL, PON1, POPDC2, POSTN, PPARG, PPEF1, PPIC, PPIF, PPP1R14B, PPP1R16A, PPP1R1A, PPP1R3C, PRAF2, PRAM1, PRAP1, PRC1, PRDM1, PRDX4, PRELID1, PRELP, PRF1, PRG4, PRLR, PRMT9, PROC, PROCR, PROS1, PROX1, PRPS2, PRRX1, PRRX2, PRSS23, PRSS35, PRXL2A, PSAT1, PSMB9, PSRC1, PTCH1, PTGDS, PTGER1, PTGER3, PTGER4, PTGFR, PTGIS, PTGS2, PTH1R, PTN, PTP4A1, PTP4A3, PTPN22, PTPRC, PTPRS, PTTG1, PTX3, PXMP2, PYCR1, PYY, QPCT, QPRT, QSOX1, RAB20, RAB32, RAB3B, RAB4A, RAB5IF, RACGAP1, RACK1, RAD51AP1, RAI14, RALA, RAMP1, RAMP3, RANBP1, RARRES1, RARRES2, RASA4, RASD1, RASGEF1B, RASIP1, RASL11A, RASL11B, RASSF7, RASSF9, RBCK1, RBP1, RBP4, RBP5, RBP7, RCAN1, RCAN2, RCN1, RCN3, RDH10, REG1A, REL, RELN, REN, REPIN1, RERGL, RETREG1, REX1BD, RFLNB, RFPL4B, RFTN1, RGCC, RGS1, RGS10, RGS16, RGS2, RGS3, RGS4, RGS5, RHBDD2, RHEB, RHOB, RIN2, RIOX2, RIPOR2, RNASE1, RNASE4, RNASE6, RNASEH2A, RNASEK, RNASET2, RND3, RNF122, RNF128, RNF144B, RNF187, RNF227, ROR2, RPA3, RPL17, RPL22L1, RPP25, RPS2, RPS4Y1, RRAD, RRM2, RSPO3, RTF2, RTL8A, RTL8C, RTRAF, RUNX2, RXYLT1, S100A1, S100A10, S100A11, S100A13, S100A16, S100A4, S100A6, S100A8, S100A9, S100B, S100P, SAA1, SAA2, SAA4, SACK1D, SAMD11, SAMSN1, SAP30, SAT1, SBSPON, SCARA5, SCARB1, SCARF2, SCCPDH, SCD, SCG2, SCG5, SCGN, SCN7A, SCRG1, SCT, SDC1, SDC2, SDC3, SDC4, SDF2L1, SDF4, SDS, SEC11C, SEC61A1, SELENOF, SELENOH, SELENOK, SELENOM, SELENOP, SELENOS, SELENOT, SELENOW, SELL, SEM1, SEMA3A, SEMA3B, SEMA3C, SEMA4A, SEMA6D, SEPTIN11, SEPTIN2, SEPTIN7, SERINC2, SERP1, SERPINA1, SERPINA4, SERPINA6, SERPINA7, SERPINB2, SERPINC1, SERPIND1, SERPINE1, SERPINE2, SERPINF1, SERPINF2, SERPINH1, SERPINI1, SERTAD1, SEZ6L2, SFRP1, SFRP2, SFRP4, SGCD, SGK1, SH2D1B, SH2D4A, SH3BGRL3, SH3BP5, SHCBP1, SHISA2, SHISA3, SIGLEC7, SINHCAF, SLA, SLC12A2, SLC12A8, SLC16A10, SLC16A12, SLC16A3, SLC17A9, SLC19A2, SLC1A3, SLC1A5, SLC1A7, SLC20A1, SLC22A7, SLC22A9, SLC25A33, SLC25A39, SLC25A4, SLC28A1, SLC29A1, SLC2A1, SLC2A2, SLC30A1, SLC35F1, SLC38A11, SLC38A2, SLC38A3, SLC38A4, SLC38A5, SLC40A1, SLC46A3, SLC51A, SLC6A6, SLC6A8, SLC7A2, SLIT2, SLITRK4, SLITRK6, SLMAP, SLN, SLPI, SMC4, SMCO4, SMIM24, SMIM26, SMIM30, SMOC2, SNAI1, SNAI2, SNCA, SNCG, SOCS1, SOCS3, SOD2, SOD3, SORBS2, SORD, SOX4, SOX9, SPAG4, SPARC, SPARCL1, SPART, SPC25, SPG21, SPHK1, SPHK2, SPI1, SPINK1, SPINT2, SPOCD1, SPOCK1, SPOCK2, SPON1, SPON2, SPP1, SPRY1, SPRY2, SPSB1, SPX, SQLE, SQSTM1, SRGN, SRM, SRPX, SRPX2, SSR3, SSTR2, ST3GAL4, ST6GAL2, STAB1, STAT1, STC1, STC2, STEAP1, STEAP2, STEAP4, STK17A, STK17B, STMN1, STMN2, STMP1, STRA6, STXBP6, SUGCT, SULF1, SULT1C4, SULT1E1, SULT2A1, SUSD2, SUSD4, SVEP1, SVIP, SYNM, SYP, SYT1, SYT10, SYTL3, SYTL5, TAGAP, TAGLN, TAMALIN, TAP1, TAT, TBX5, TBXA2R, TCEAL2, TCEAL7, TCEAL9, TCF15, TCIM, TDO2, TENT4B, TENT5A, TENT5B, TENT5C, TEPSIN, TES, TESC, TF, TFDP2, TFEC, TFF1, TFF2, TFF3, TFPI2, TFR2, TGFB1, TGFB3, TGFBI, TGIF1, TGM2, THBD, THBS1, THBS2, THBS4, THEM6, THSD4, THY1, TIFA, TIGIT, TIMP1, TIMP3, TIMP4, TINAGL1, TIPARP, TJP2, TK1, TKTL1, TLCD4, TLE5, TM4SF1, TM4SF4, TM4SF5, TM7SF2, TMCC1, TMED3, TMEFF2, TMEM100, TMEM119, TMEM123, TMEM131L, TMEM158, TMEM176A, TMEM176B, TMEM178A, TMEM200A, TMEM204, TMEM238, TMEM35B, TMEM37, TMEM45A, TMEM45B, TMEM74B, TMEM92, TMEM98, TMSB10, TMSB15A, TMUB1, TNC, TNF, TNFAIP2, TNFAIP3, TNFAIP6, TNFRSF11B, TNFRSF12A, TNFRSF18, TNFRSF21, TNFRSF4, TNFSF10, TNFSF11, TNFSF13B, TNFSF18, TNFSF4, TNNC1, TNXB, TOP2A, TPBG, TPD52, TPD52L1, TPM1, TPM2, TPPP3, TPSB2, TPST1, TPST2, TPX2, TRAF4, TRAT1, TREM1, TRIB1, TRIB3, TRIM16, TRIM22, TRIM55, TRIP13, TRIR, TROAP, TSC22D3, TSHZ2, TSLP, TSPAN15, TSPAN4, TSPAN5, TSPAN8, TSPO, TSTD1, TTC39C, TTN, TTPA, TTR, TTYH1, TUBA1A, TUBA1B, TUBA1C, TUBB, TUBB2A, TUBB2B, TUT4, TXK, TXNIP, TXNRD1, TYMP, TYMS, TYROBP, UACA, UAP1, UBD, UBE2C, UBE2L6, UBE2S, UBE2T, UCHL1, UCP2, UFD1, UGDH, UGT2B11, UGT2B15, UGT2B17, UGT2B4, UGT2B7, UGT3A1, UHRF1, UNC5B, UPP1, UQCRFS1, URI1, USP53, VAMP5, VAMP8, VCAM1, VCAN, VCX, VCX2, VCX3A, VEGFA, VEGFC, VEPH1, VIM, VIPR1, VMO1, VNN1, VPS13D, VPS37B, VTN, VWF, WARS1, WASHC3, WASHC4, WDR45B, WFDC1, WFDC2, WNT2, WNT2B, WNT4, WNT5A, WNT6, XBP1, YBX1, YIF1B, YWHAH, ZBTB16, ZC3H12A, ZC3HAV1, ZFAND2A, ZFP36, ZFP36L1, ZFP36L2, ZMAT3, ZNF331, ZNF490, ZWINT

Column: ADVS-12-e14661-s002.xlsx-Table_S7-regulatoryGene
Genes (1541): ABCF2, ABL1, ACAA1, ACO1, ADARB1, ADNP, ADNP2, AEBP2, AFF4, AGAP2, AGGF1, AGMAT, AHCTF1, AHR, AHRR, AIRE, AKR1A1, ALX1, ALX4, ANXA1, ANXA11, APEX1, APEX2, AR, ARFGAP1, ARG1, ARG2, ARID3A, ARID3B, ARID5A, ARID5B, ARNT, ARNT2, ASAP3, ASCC1, ASCL2, ASH2L, ASPSCR1, ATF1, ATF2, ATF3, ATF4, ATF5, ATF6, ATF6B, ATF7, ATOH7, ATOH8, AVEN, BACH1, BACH2, BAD, BANP, BARX1, BARX2, BATF, BATF3, BAX, BBX, BCL11A, BCL11B, BCL3, BCL6, BCL6B, BCLAF1, BDP1, BHLHE22, BHLHE40, BHLHE41, BMAL1, BMAL2, BNC2, BOLL, BORCS8-MEF2B, BPTF, BRCA1, BRF1, BRF2, C19orf25, CANX, CARF, CAT, CBFA2T2, CBFB, CBX3, CBX7, CCDC25, CCN5, CCNT2, CD59, CDC5L, CDK2AP1, CDX1, CDX2, CEBPA, CEBPB, CEBPD, CEBPE, CEBPG, CEBPZ, CELF4, CELF5, CENPB, CERS2, CERS4, CERS5, CERS6, CFL2, CHD1, CHD2, CHURC1, CIC, CKMT1B, CLK1, CLOCK, CNOT3, CNOT4, CNOT6, CPEB1, CPSF4, CPTP, CREB1, CREB3, CREB3L1, CREB3L2, CREB3L4, CREB5, CREBL2, CREBZF, CREM, CRTC2, CRX, CSNK2B, CSTF2, CTBP1, CTBP2, CTCF, CTNNB1, CUX1, CXXC1, CYB5R1, CYCS, DAB2, DAZAP1, DBP, DDIT3, DDX20, DDX43, DEAF1, DGCR8, DHX36, DIABLO, DIS3, DLX1, DLX2, DLX3, DLX4, DLX5, DMAP1, DMC1, DMRTA1, DMRTB1, DMRTC2, DNAJC21, DNMT1, DNMT3A, DNTTIP1, DPF1, DR1, DTL, DUS3L, DUSP22, DUSP26, E2F1, E2F2, E2F3, E2F4, E2F5, E2F6, E2F7, E2F8, E4F1, EBF1, EBF2, EBF3, EBF4, ECSIT, EDN1, EEF1D, EGR1, EGR2, EGR3, EGR4, EHF, EIF5A2, ELF1, ELF2, ELF3, ELF4, ELK1, ELK3, ELK4, EMX2, EN1, EN2, ENO1, EP300, EPAS1, ERF, ERG, ESR1, ESR2, ESRP1, ESRP2, ESRRG, ETFB, ETS1, ETS2, ETV1, ETV2, ETV3, ETV4, ETV5, ETV6, ETV7, EWSR1, EXO5, EXOSC3, EZH2, EZR, FAAP24, FANK1, FBXL19, FEZ1, FGF19, FHL2, FIP1L1, FIZ1, FLI1, FOS, FOSB, FOSL1, FOSL2, FOXA1, FOXA2, FOXA3, FOXC1, FOXC2, FOXD1, FOXD2, FOXD4, FOXF1, FOXF2, FOXG1, FOXJ1, FOXJ2, FOXJ3, FOXK1, FOXK2, FOXL1, FOXM1, FOXN2, FOXN3, FOXO1, FOXO3, FOXO4, FOXP1, FOXP2, FOXP3, FOXP4, FOXS1, FUBP1, GABPA, GABPB1, GADD45A, GAR1, GATA2, GATA3, GATA4, GATA5, GATA6, GBX2, GFI1, GIT2, GLI1, GLI2, GLI3, GLI4, GLIS1, GLIS2, GLIS3, GLYCTK, GMEB1, GMEB2, GOT1, GPAM, GPANK1, GPD1, GRHL1, GRHPR, GSC, GTF2A1, GTF2A1L, GTF2A2, GTF2B, GTF2F1, GTF2H3, GTF2I, GTF2IRD1, GTF3A, GTF3C2, GTF3C5, GTPBP1, GTPBP6, GZF1, H1-10, H2AC21, H2AZ1, H2BC15, H2BC21, HAND1, HAND2, HBP1, HCFC1, HCFC2, HCLS1, HDAC1, HDAC2, HDAC3, HDAC6, HDAC8, HDX, HES1, HES2, HES4, HES6, HES7, HESX1, HEY1, HEY2, HEYL, HHAT, HHEX, HIC1, HIC2, HIF1A, HIF3A, HINFP, HIRIP3, HIVEP1, HIVEP2, HIVEP3, HLCS, HLF, HLTF, HLX, HMBOX1, HMG20A, HMG20B, HMGA1, HMGA2, HMGB1, HMGB2, HMGB3, HMGN3, HMX2, HNF1A, HNF1B, HNF4A, HNF4G, HNRNPA0, HNRNPA1, HNRNPC, HNRNPH3, HNRNPLL, HOMEZ, HOXA1, HOXA10, HOXA11, HOXA13, HOXA2, HOXA3, HOXA5, HOXA6, HOXA7, HOXA9, HOXB13, HOXB2, HOXB3, HOXB4, HOXB5, HOXB6, HOXB7, HOXB8, HOXB9, HOXC10, HOXC11, HOXC13, HOXC4, HOXC6, HOXC8, HOXC9, HOXD1, HOXD11, HOXD13, HOXD3, HOXD4, HOXD8, HOXD9, HP1BP3, HSF1, HSF2, HSF4, HSPA1L, HSPA5, HTATIP2, ID1, ID2, ID4, IKZF1, IKZF2, IKZF3, IKZF4, IKZF5, IL24, ILF2, ING3, ING4, INSM1, IRF1, IRF2, IRF3, IRF4, IRF6, IRF7, IRF8, IRF9, IRX3, IRX5, IRX6, ISL1, ISL2, ISX, IVD, JAZF1, JDP2, JUN, JUNB, JUND, KAT2A, KCNIP1, KDM2A, KDM2B, KDM4A, KDM4B, KDM4C, KDM5A, KDM5B, KDM5D, KDM7A, KHDC4, KIF22, KLF10, KLF11, KLF12, KLF13, KLF14, KLF15, KLF16, KLF2, KLF3, KLF4, KLF5, KLF6, KLF7, KLF8, KLF9, KLRG1, KMT2A, KRABD5, LARP1, LARP4, LAS1L, LBX2, LCORL, LEF1, LHX2, LHX4, LHX6, LHX9, LIN28A, LIN28B, LMO2, LMX1A, LRRFIP1, LSM6, LUZP1, LUZP2, LYL1, MACROH2A1, MAF, MAFA, MAFB, MAFF, MAFG, MAFK, MAGEA8, MAGED4, MAGEF1, MAGOH, MAP4K2, MAPK1, MAX, MAZ, MBD1, MBD2, MBD4, MBNL2, MBTPS2, MCTP2, MDM2, MECOM, MECP2, MED30, MEF2A, MEF2C, MEF2D, MEIS1, MEIS2, MEIS3, MEOX1, MEOX2, MESP1, MESP2, METTL14, METTL3, MEX3C, MGA, MIEF1, MIOS, MITF, MIXL1, MKX, MLX, MLXIP, MLXIPL, MNT, MORN1, MRPL1, MRPL2, MRPS25, MSC, MSI1, MSI2, MSRA, MSRB3, MSX1, MSX2, MTA3, MTERF1, MTF1, MTHFD1, MXD1, MXD3, MXD4, MXI1, MYB, MYBL1, MYBL2, MYC, MYCL, MYCN, MYEF2, MYLK, MYNN, MYOD1, MYPOP, MYRF, MZF1, NAGS, NANOG, NAP1L1, NCALD, NCBP2, NCOR1, NCOR2, NELFB, NELFE, NEUROD2, NF1, NFAT5, NFATC1, NFATC2, NFATC3, NFATC4, NFE2, NFE2L1, NFE2L2, NFE2L3, NFIA, NFIB, NFIC, NFIL3, NFIX, NFKB1, NFKB2, NFYA, NFYB, NFYC, NKX2-8, NKX3-1, NKX3-2, NKX6-1, NME1, NMI, NMRAL1, NNT, NOC2L, NONO, NPAS2, NPAS4, NPDC1, NR0B1, NR1D1, NR1H2, NR1H3, NR1H4, NR1I3, NR2C1, NR2C2, NR2F1, NR2F2, NR2F6, NR3C1, NR3C2, NR4A1, NR4A2, NR4A3, NR5A2, NRF1, NRL, NUAK1, NUAK2, NUCB1, NUP107, NUP133, NXPH3, ODC1, OLIG1, ONECUT1, ONECUT2, OSR1, OSR2, OTUD4, P4HB, PARP1, PATZ1, PAX3, PAX6, PAX8, PAX9, PAXIP1, PBX1, PBX2, PBX3, PBX4, PCK2, PDCD11, PDLIM5, PDS5A, PDX1, PEG3, PGAM2, PGR, PHF2, PHF21A, PHF8, PHLDA2, PHTF1, PICK1, PIK3C3, PIR, PITX1, PITX2, PKM, PKNOX1, PKNOX2, PLAG1, PLAGL1, PLAGL2, PLG, PML, POLD2, POLE3, POLE4, POLI, POLR3A, POLR3G, POU2AF1, POU2F1, POU2F2, POU5F1, POU6F2, PPARA, PPARD, PPARG, PPARGC1A, PPP1R10, PPP2R3B, PPP5C, PQBP1, PRDM1, PRDM10, PRDM11, PRDM13, PRDM15, PRDM16, PRDM4, PRDM5, PRDM6, PRDX5, PRKAA1, PRKAA2, PRNP, PROX1, PRRX1, PRRX2, PSMA6, PSMC2, PSMD12, PTCD1, PTF1A, PTPMT1, PUM3, PURA, PURG, R3HDM2, RAB14, RAB18, RAB2A, RAB7A, RAD21, RAN, RARA, RARB, RB1, RBAK, RBBP5, RBBP9, RBFOX2, RBM17, RBM22, RBM3, RBM42, RBM7, RBM8A, RBMS1, RBPJ, RCOR1, REL, RELA, RELB, REST, RFC2, RFC3, RFX1, RFX2, RFX3, RFX4, RFX5, RFX7, RFXANK, RFXAP, RHOXF2, RIOK2, RLF, RNASEH2C, RNF114, RNF138, RO60, RORA, RORB, RORC, RPL35, RPL6, RPP25, RPS10, RPS4X, RPS6KA5, RREB1, RTL8A, RUFY3, RUNX1, RUNX2, RUNX3, RUVBL1, RXRA, RXRB, RXRG, SALL1, SALL2, SALL4, SAP30, SATB1, SCMH1, SCX, SEMA4A, SETBP1, SETDB1, SF1, SF3B1, SFPQ, SFT2D1, SHOX2, SIM2, SIN3A, SIRT6, SIX1, SIX2, SIX3, SIX4, SIX5, SKOR1, SMAD1, SMAD2, SMAD3, SMAD4, SMAD5, SMAD6, SMAD7, SMAD9, SMAP2, SMARCA1, SMARCA4, SMARCA5, SMARCB1, SMARCC1, SMARCC2, SMC3, SMPX, SMUG1, SNAI1, SNAI2, SNAI3, SNAPC4, SNAPC5, SND1, SNRNP70, SNRPB2, SOCS4, SOD1, SOHLH2, SOX11, SOX12, SOX13, SOX15, SOX18, SOX2, SOX4, SOX5, SOX6, SOX7, SOX8, SOX9, SP1, SP100, SP110, SP2, SP3, SP4, SP5, SP8, SPAG7, SPATS2, SPI1, SPIB, SPIC, SPR, SRBD1, SREBF1, SREBF2, SRF, SRP9, SRRM3, SSBP3, SSRP1, SSX3, STAT1, STAT2, STAT3, STAT4, STAT5A, STAT5B, STAT6, STAU2, SUCLG1, SUPT20H, SUZ12, TAF1, TAF1A, TAF7, TAF9, TAGLN2, TAL1, TBL1XR1, TBP, TBPL1, TBX1, TBX15, TBX18, TBX19, TBX2, TBX20, TBX21, TBX3, TBX5, TBX6, TCEAL2, TCF12, TCF21, TCF23, TCF3, TCF4, TCF7, TCF7L1, TCF7L2, TCFL5, TEAD1, TEAD2, TEAD3, TEAD4, TEF, TERF1, TERF2, TET1, TFAM, TFAP2A, TFAP2C, TFAP4, TFCP2, TFCP2L1, TFDP1, TFDP2, TFE3, TFEB, TFEC, TFF3, TGIF1, TGIF2, THAP1, THAP5, THOC2, THRA, THRB, TIA1, TIMELESS, TIMM44, TIMM8A, TMEM33, TOB2, TOPORS, TP53, TP63, TP73, TPI1, TPPP, TRAF4, TRIM21, TRIM24, TRIM28, TRIM33, TRIM66, TRIM69, TRIP10, TRMO, TRMT1, TRPS1, TSC22D4, TSN, TSNAX, TWIST1, TWIST2, U2AF1, UBB, UBE2K, UBE2V1, UBP1, UBTF, UBXN1, UGP2, UQCRB, USF1, USF2, USP39, UTP18, VAMP3, VAX2, VDR, VENTX, VEZF1, VPS4B, VPS72, WDR83, WRNIP1, WT1, XBP1, XG, XPA, XRCC1, XRCC4, YBX1, YEATS4, YOD1, YWHAE, YWHAZ, YY1, YY2, ZBED1, ZBED6, ZBTB1, ZBTB11, ZBTB14, ZBTB16, ZBTB17, ZBTB18, ZBTB2, ZBTB20, ZBTB22, ZBTB24, ZBTB25, ZBTB26, ZBTB3, ZBTB32, ZBTB33, ZBTB34, ZBTB35, ZBTB37, ZBTB38, ZBTB39, ZBTB4, ZBTB40, ZBTB41, ZBTB42, ZBTB43, ZBTB44, ZBTB45, ZBTB46, ZBTB47, ZBTB48, ZBTB49, ZBTB5, ZBTB6, ZBTB7A, ZBTB7B, ZBTB8B, ZC3H11A, ZC3H7A, ZCCHC14, ZCCHC17, ZDHHC15, ZDHHC24, ZDHHC5, ZEB1, ZEB2, ZFHX2, ZFHX3, ZFP1, ZFP14, ZFP28, ZFP3, ZFP30, ZFP37, ZFP41, ZFP57, ZFP62, ZFP64, ZFP69, ZFP69B, ZFP82, ZFP90, ZFP91, ZFP92, ZFPM1, ZFX, ZFY, ZHX1, ZHX2, ZHX3, ZIC1, ZIC2, ZIC4, ZIK1, ZKSCAN1, ZKSCAN3, ZKSCAN4, ZKSCAN5, ZKSCAN7, ZKSCAN8, ZMAT2, ZMIZ1, ZNF100, ZNF101, ZNF107, ZNF112, ZNF114, ZNF117, ZNF12, ZNF121, ZNF124, ZNF133, ZNF134, ZNF135, ZNF136, ZNF138, ZNF14, ZNF140, ZNF141, ZNF143, ZNF146, ZNF148, ZNF154, ZNF155, ZNF16, ZNF160, ZNF165, ZNF169, ZNF17, ZNF174, ZNF175, ZNF18, ZNF180, ZNF181, ZNF182, ZNF184, ZNF189, ZNF19, ZNF195, ZNF197, ZNF20, ZNF200, ZNF202, ZNF205, ZNF207, ZNF208, ZNF211, ZNF212, ZNF213, ZNF214, ZNF215, ZNF217, ZNF219, ZNF22, ZNF221, ZNF223, ZNF224, ZNF225, ZNF226, ZNF227, ZNF229, ZNF23, ZNF232, ZNF233, ZNF234, ZNF235, ZNF236, ZNF239, ZNF24, ZNF248, ZNF25, ZNF250, ZNF253, ZNF254, ZNF256, ZNF257, ZNF26, ZNF260, ZNF263, ZNF264, ZNF266, ZNF267, ZNF273, ZNF274, ZNF275, ZNF276, ZNF28, ZNF280A, ZNF280B, ZNF280D, ZNF281, ZNF282, ZNF283, ZNF284, ZNF285, ZNF286A, ZNF287, ZNF296, ZNF3, ZNF30, ZNF300, ZNF302, ZNF304, ZNF311, ZNF316, ZNF317, ZNF319, ZNF32, ZNF320, ZNF322, ZNF324, ZNF324B, ZNF326, ZNF329, ZNF331, ZNF333, ZNF334, ZNF335, ZNF337, ZNF33A, ZNF33B, ZNF34, ZNF341, ZNF343, ZNF345, ZNF35, ZNF350, ZNF354A, ZNF354B, ZNF354C, ZNF358, ZNF362, ZNF366, ZNF367, ZNF37A, ZNF383, ZNF384, ZNF385A, ZNF385D, ZNF391, ZNF394, ZNF396, ZNF397, ZNF398, ZNF404, ZNF407, ZNF408, ZNF41, ZNF410, ZNF414, ZNF415, ZNF416, ZNF417, ZNF418, ZNF419, ZNF420, ZNF423, ZNF425, ZNF426, ZNF429, ZNF43, ZNF430, ZNF431, ZNF432, ZNF433, ZNF436, ZNF438, ZNF439, ZNF44, ZNF440, ZNF441, ZNF442, ZNF443, ZNF444, ZNF445, ZNF449, ZNF45, ZNF451, ZNF454, ZNF460, ZNF461, ZNF467, ZNF468, ZNF470, ZNF471, ZNF48, ZNF480, ZNF483, ZNF484, ZNF485, ZNF486, ZNF490, ZNF492, ZNF493, ZNF496, ZNF497, ZNF500, ZNF501, ZNF502, ZNF503, ZNF506, ZNF507, ZNF510, ZNF513, ZNF514, ZNF516, ZNF517, ZNF519, ZNF521, ZNF524, ZNF525, ZNF526, ZNF527, ZNF528, ZNF529, ZNF530, ZNF532, ZNF534, ZNF540, ZNF541, ZNF543, ZNF544, ZNF546, ZNF547, ZNF548, ZNF549, ZNF550, ZNF551, ZNF552, ZNF554, ZNF555, ZNF556, ZNF557, ZNF558, ZNF559, ZNF560, ZNF561, ZNF562, ZNF563, ZNF564, ZNF565, ZNF566, ZNF567, ZNF568, ZNF57, ZNF570, ZNF571, ZNF572, ZNF573, ZNF574, ZNF575, ZNF577, ZNF578, ZNF579, ZNF580, ZNF581, ZNF582, ZNF583, ZNF584, ZNF585A, ZNF585B, ZNF586, ZNF587, ZNF589, ZNF592, ZNF594, ZNF595, ZNF596, ZNF597, ZNF598, ZNF599, ZNF600, ZNF605, ZNF606, ZNF607, ZNF610, ZNF611, ZNF613, ZNF614, ZNF615, ZNF616, ZNF619, ZNF620, ZNF621, ZNF622, ZNF623, ZNF624, ZNF625, ZNF626, ZNF627, ZNF628, ZNF629, ZNF630, ZNF639, ZNF641, ZNF646, ZNF649, ZNF652, ZNF653, ZNF654, ZNF655, ZNF660, ZNF662, ZNF664, ZNF665, ZNF667, ZNF668, ZNF669, ZNF670, ZNF671, ZNF672, ZNF674, ZNF675, ZNF676, ZNF677, ZNF678, ZNF680, ZNF681, ZNF682, ZNF684, ZNF687, ZNF688, ZNF689, ZNF69, ZNF692, ZNF695, ZNF696, ZNF697, ZNF699, ZNF70, ZNF700, ZNF701, ZNF704, ZNF706, ZNF707, ZNF708, ZNF709, ZNF71, ZNF710, ZNF711, ZNF713, ZNF714, ZNF717, ZNF718, ZNF721, ZNF726, ZNF730, ZNF736, ZNF74, ZNF740, ZNF746, ZNF749, ZNF75A, ZNF75D, ZNF76, ZNF761, ZNF763, ZNF764, ZNF765, ZNF766, ZNF768, ZNF77, ZNF770, ZNF771, ZNF772, ZNF773, ZNF774, ZNF775, ZNF776, ZNF777, ZNF778, ZNF780A, ZNF780B, ZNF782, ZNF784, ZNF785, ZNF786, ZNF787, ZNF789, ZNF790, ZNF791, ZNF792, ZNF793, ZNF799, ZNF8, ZNF80, ZNF800, ZNF805, ZNF808, ZNF81, ZNF813, ZNF814, ZNF816, ZNF821, ZNF823, ZNF829, ZNF83, ZNF830, ZNF831, ZNF835, ZNF836, ZNF837, ZNF841, ZNF844, ZNF845, ZNF846, ZNF85, ZNF853, ZNF860, ZNF875, ZNF878, ZNF879, ZNF880, ZNF883, ZNF891, ZNF90, ZNF91, ZNF92, ZNF93, ZNF98, ZRSR2, ZSCAN1, ZSCAN12, ZSCAN16, ZSCAN18, ZSCAN2, ZSCAN20, ZSCAN21, ZSCAN22, ZSCAN23, ZSCAN25, ZSCAN26, ZSCAN29, ZSCAN30, ZSCAN31, ZSCAN32, ZSCAN5A, ZSCAN5B, ZSCAN9, ZSWIM1, ZXDA, ZXDC, ZZZ3
